Paper: PMC8484693 (part 3 of 3)
Gene lists read by software from the paper's tables and supplementary files (Rummagene). Names were converted to human gene symbols, whatever the organism studied; row order is not kept.

Column: mmc4.xlsx-Endothelial_cells-Table_S3_Differential_expression_analysis_results
Caption: level between all the identified cell types, we performed differential gene expression (DGE) analysis (**Table S3**)  Table S3. Differential expression analysis results, related to Figure 2
Genes (52): CATSPERZ PRM2 LCN6 ALKBH7 NUPR2 H2AJ SOCS3 TNP1 CDKN3 SCCPDH RPS26 TSACC INSL3 CFD MLF1 ROPN1B SMCP ZFP36 MGLL HMGB4 PSMG1 RNF114 ASRGL1 ROPN1L DNAJC5B DKKL1 CMTM2 ROPN1 LRWD1 RPS27 TCP10L FAM229B PHF7 ZMYND10 TSPAN16 NDUFAF3 RBM3 GSN TUBB4B MPC2 GAPDHS IZUMO4 CCDC70 PTGDS CRISP2 LDHC TSSK6 RPL39L TPD52L3 PRM1 SPINK2 CETN1

Column: mmc4.xlsx-Leydig_cells-Table_S3_Differential_expression_analysis_results
Caption: level between all the identified cell types, we performed differential gene expression (DGE) analysis (**Table S3**)  Table S3. Differential expression analysis results, related to Figure 2
Genes (59): JUN EGR1 CRISP2 PCBP2 APOE ROPN1L RPS18 CSTB LRWD1 SRSF9 SPATA4 RPL41 JUNB EIF5 FOS CMTM2 DYNLRB2 PPM1G RPLP0 RPL36 RPS2 PROCA1 RPS17 ZFP36 TCP11 CST3 SOAT1 SURF1 AQP5 RPS27 PRM2 CDKN3 RHOB SPARC RPL31 IGFBP7 MLF1 IFT22 H2AJ CREM HLA-B GAPDHS IER2 GOLPH3 CLU IGFBP2 TNP1 SEC63 RPS26 PPP1R15A FOSB ITM2B ROPN1B ANKRD7 PGAM2 LDHC RPL34 TBPL1 JPT1

Column: mmc4.xlsx-Macrophages-Table_S3_Differential_expression_analysis_results
Caption: level between all the identified cell types, we performed differential gene expression (DGE) analysis (**Table S3**)  Table S3. Differential expression analysis results, related to Figure 2
Genes (13): TNP1 PRM2 MT-CO3 MT-CO1 PTGDS CRISP2 HLA-DQA2 PRM1 TSACC HLA-DQB1 GARIN3 HMGB4 TMCO2

Column: mmc5.xlsx-Undifferentiated_spermatogonia-Table_S4_Genes_uniquely_differentially_expressed_in_germ_or_somatic_cell_clusters_and_relative_gene_ontology_analysis
Caption: crypto and identified genes uniquely differentially expressed in each germ cell stage (Figure S2; **Table S4**)  Table S4. Genes uniquely differentially expressed in germ or somatic cell clusters and relative Gene Ontology analysis, related to Figure 2
Genes (59): RPL31 PLPP2 OSCP1 PODXL2 CTAG1A NOSIP AMN1 DND1 MAP2K2 NPB RPL4 SMARCD3 ATP1A1 GTSF1 ACAP3 HYAL2 CDV3 SPARC CRIP2 BAIAP2 SIAH1 SPATA17 CCL3L1 C1QTNF12 MAGEB2 GNB2 C19orf84 DNAJC21 LRRC27 PDLIM2 HLA-DPA1 NBPF10 SPA17 RGS14 CEP131 ENHO EEF2 HLA-DPB1 ID1 MARCHF2 TUBA3D TUBA1A RPL36A CTAG1B AURKAIP1 TRAP1 EGR4 ASB9 CALD1 UTF1 TBL2 COTL1 HLA-DRA ST3GAL4 NENF RACK1 EIF3L ANXA11 PTTG1

Column: mmc5.xlsx-Diff_spermatogonia_Preleptotene-Table_S4_Genes_uniquely_differentially_expressed_in_germ_or_somatic_cell_clusters_and_relative_gene_ontology_analysis
Genes (31): CCDC85B PLD6 MANF HNRNPD PPDPF STARD7 UAP1 CASP8AP2 AMZ2 RP9 CSTB TUBA1B MAPKAPK5 RBM23 POLR1D UBC RABEP1 BRCA2 PREB CELF1 GTF3A MAP2K1 DESI2 KLC1 TEX30 PSPC1 FAM174C TSPAN3 ERGIC2 HSP90AB1 CENPA

Column: mmc5.xlsx-Leptotene-Table_S5_Genes_uniquely_differentially_expressed_in_germ_or_somatic_cell_clustes_and_relative_gene_ontology_analysis
Genes (152): RAD51AP2 CCDC171 RRM1 ANAPC15 CNEP1R1 DMRTC1 GPN3 P4HB BRCA1 PSMD1 DMC1 PRPF38B TEX19 UBE2Q2 MCL1 PRSS38 SHOC1 NDUFA10 LMAN2 COXFA4 SNX3 NOMO3 SAE1 UTP6 RUVBL1 STMN1 DCAF4L1 GTF2H5 FKBP2 CTSH LTBP4 SAP30 GTF2H2 IGFBP2 DMRTC1B HLA-DRB1 TMEM116 BTBD1 H1-1 SSU72 LPCAT2 EIF2S1 BCAP31 PRIM2 C14orf39 PXDN CHGA TMEM59 ATP5F1E CDCA8 DPEP3 RBBP7 SMC1A CENPK LARS1 RTCA LAMTOR5 MYDGF CBX1 SNAP29 CT47A6 RPL26L1 ETV5 AP3S1 CHID1 ORMDL1 SPRYD3 ASAP1 RAD9A PRAP1 SNRNP25 TMEM203 KRIT1 MAGEA9B CMC2 MARCHF5 IFT88 SAFB2 KLHL7 RPL3 TAF12 SPAG4 RPS18 ZCWPW1 DPH7 SEC11C DTD1 PKNOX1 FBXO47 PRIM1 CFAP97D2 ZNRF4 LTN1 UBL4B CYSTM1 CTNNBL1 SMIM14 VIRMA GDPD1 TUSC1 PPP1R37 EXOC3 HPRT1 ERP44 CORO7-PAM16 NDC80 RPS12 NASP H4C3 EPB41L2 SMC1B ARPC3 TMEM80 SYCE3 CCDC25 IFRD1 DSN1 ERP29 BANF1 SCML1 FANCI SPPL2A TMEM50B IER3IP1 RAD51C PRR20A ZCCHC17 FAM217B ABCE1 CMAS PPP1R16A HLA-B BUB1B HAUS6 PRSS50 CPVL CLNS1A SYCP3 CCDC18 HSPE1 IFT20 OAZ1 VPS29 PPP2R3B PLIN5 CHGB ATP5MG GINM1 ACTG1 NPM1 COX6B2 DAD1

Column: mmc5.xlsx-Zygotene-Table_S4_Genes_uniquely_differentially_expressed_in_germ_or_somatic_cell_clusters_and_relative_gene_ontology_analysis
Genes (161): FAM53C PFDN5 SEMA3E PSMB5 RNF115 PARK7 SEPTIN12 PSMA8 FLYWCH2 CABS1 STARD10 CTAG2 UBE2T SLC25A4 DNAAF3 IDI1 C16orf86 PPP1R35 CCT4 HNRNPA1 PRADC1 FAM133A PLA2G12A PAGE1 RTN4 INCA1 HDGFL2 PRAME MAGEA6 HMGN3 SLC9B1 POLR2J NDUFB4 DEK CALM1 CNOT11 CT47A7 WDR54 HSPH1 EEF1AKMT2 KRABD1 RPL7 CCDC74B STK31 REC114 MEIOB TRAPPC4 MTRFR CFAP298 POLR2I LRIF1 YBX2 FKBP6 MTX2 OAT RPA4 FAM162A SENP5 RPUSD3 MKKS BRK1 ZNF280B HMGB1 SCOC VBP1 CHCHD6 HMG20B MAGEA10 FAM50A PHIP ARV1 METTL23 SGO2 ATP6V1H ZNF22 LARP1B OTUD6A BRD2 UBE2A KLHDC3 SUPT16H ARLN NUDT1 PSMD10 RBMX ITGAE YTHDF2 SMC6 ERI2 H2BC11 XAGE1B CFL2 GPBP1L1 GALNS DAW1 CAND1 TYMS SFR1 C2orf69 PGP PLAAT3 PENK CT47A10 TCTA PSMC5 ATRNL1 ACYP1 CFAP97 GPATCH8 REXO2 INTS6 POLR2A TRIM37 SSR4 PRAF2 GBP4 LYRM9 NUSAP1 CALR UCP2 CT47A11 CISD2 CT47B1 EEF1D NSD1 LCOR SSX3 CIMAP3 WBP1 NKAP CUTC TNNT1 MRPL54 KRAS EBNA1BP2 PAGE2 CARD19 STK33 IAH1 GOLGA4 ALG8 PLEKHO1 LRRCC1 MAP7D2 UHMK1 RBMXL2 MARK3 CETN2 TSPYL2 DDX4 VMA21 HNRNPUL1 DUOX2 TKTL1 EMD TDRD10 PSMD4 PPM1B THUMPD3 ATP6V0C EIF1AY

Column: mmc5.xlsx-Pachytene-Table_S4_Genes_uniquely_differentially_expressed_in_germ_or_somatic_cell_clusters_and_relative_gene_ontology_analysis
Genes (219): FAAP24 EXOSC4 ERCC1 CXADR TP53TG3C BTG3 RBBP4 HSPB9 PIWIL1 OVOL2 SMG9 HOXA7 PSMA3 NSA2 NUP62 TEKT2 CHST1 PSENEN STRBP EPPK1 EIF3E HDGFL3 UBLCP1 XKR9 TMEM107 IGLL1 IL13 GSTO2 NDN RND2 RNASEK POLR3H IGHMBP2 EIF5AL1 RBM25 RAE1 CNPY3 BOLA2 LAP3 NDUFA11 AARD CCP110 PMS2 PLIN3 POU5F2 CLU FUT8 PKMYT1 KDM5B SELENOT C4orf46 TOP2A TSC22D1 RAB28 NICOL1 RGCC LSM8 DNAAF8 ZFYVE21 ZDHHC24 SRSF12 TERB2 PTRH1 C5orf15 SMARCC2 SOBP SRSF10 NBPF12 CTSL DNAAF4 GPAA1 HOATZ PILRB POTEC MVD CANX PDIA4 DYNC2I1 SUGP2 NUDCD3 TIMM13 ATP5MC3 PRKACG NACA2 DNAJA1 RFX4 NEK4 ARPC5L HORMAD1 TAF10 CETN3 TRAPPC3 MRPS25 ARL2 NAGK PTBP2 RTF2 ZNF318 TBCA TP53RK PPP1R1C PHF14 RAD17 ATP6V1G1 AZGP1 SRRT PCSK7 ZC2HC1C RPL27 RPL23A C10orf67 TCEA1 CCS ALKBH5 SLC49A3 PRSS54 SNUPN C5orf58 EIF6 ANKRD20A1 IMPA1 NTMT1 HYLS1 CKLF PPIG SYNGR4 LY6K SOX2 DDX17 CCDC83 RPS23 SNRPE HNRNPR TMEM247 HSBP1 RSPH6A KHDRBS1 LUC7L3 TEX12 TP53I13 CTNNB1 PMM1 TMEM179B ANAPC5 COMMD8 HNRNPA2B1 RPL22 SQLE ZMYM2 CWC25 ATP6V0B ATP2A2 UQCC2 CUTA KLB MALSU1 UBE2J2 ADSS2 OVOL1 PRNP ANKRD36C ARHGAP15 TMEM9B BRD10 TVP23B UBN1 DYRK3 CYB5D2 CHD9 SLC2A14 AK9 CBX3 CNIH4 RPN2 RPL36AL ORC4 DMTF1 SCAF11 PNPLA6 ANKRD62 PET100 MGAT2 SEC61G WDR53 ANTKMT ARHGAP9 ATP6V0D1 PER2 RPS17 FUS TMEM147 SCYL1 N4BP2L2 MLF2 NMNAT3 NBPF1 EI24 MAPK13 SLC25A19 PFDN6 TMEM106B RPL27A PLK1 NT5C3B IFT74 SLC4A8 CSRP2 TMEM70 C5orf47 SMPD2 UQCRQ STT3B RPN1 ATP5MC1 ADD3 UQCR11 TMEM258 GSTZ1 SDF2L1

Column: mmc5.xlsx-Diplotene-Table_S4_Genes_uniquely_differentially_expressed_in_germ_or_somatic_cell_clusters_and_relative_gene_ontology_analysis
Genes (40): SDF4 C15orf61 TKTL2 CHURC1 NMB PALLD COX6C CKS2 SNRPB2 SOX18 ZNF821 GULP1 SLC1A5 MFSD6L PIGH TOMM5 UBE2I GMCL2 VPS8 NUDT4 CCNY CREB3 TEX47 COMMD6 MRPL17 F12 MED26 CBARP ESR2 POLD4 MTFR1L SLC35E4 HNRNPH1 HDIP1 ART5 NDUFA3 PSIP1 LIAT1 KANK3 GALNT3

Column: mmc5.xlsx-Meiotic_divisions-Table_S4_Genes_uniquely_differentially_expressed_in_germ_or_somatic_cell_clusters_and_relative_gene_ontology_analysis
Genes (95): NPAS2 LSM3 NBPF14 KRT17 CXorf66 ZNF560 CDIPT RPL19 CATSPER3 CXorf51B SPMIP8 NKX6-1 CACYBP LYRM1 GPCPD1 PABPN1 AMY1C SCIN PPP1R27 RUNX2 SUCLG1 METTL22 NKIRAS2 LRRC8B TFPI SAYSD1 SPACA5B LEPROTL1 COL25A1 CDRT15L2 NBPF20 PLEKHB1 CHRDL2 TMEM38B LOX EMC3 GOLGA6L4 LZIC CMTR2 URI1 H2AB3 TPPP3 RPS6 EEF1AKMT4 HSPB7 SPATA31F1 CATSPER4 MGAT4C CAMK4 PPP2R3C HNRNPLL C19orf53 ANLN RPS7 NELFE RPL7A NPC2 TRAPPC2L TMEM126A UCHL3 CDKN2A RPS5 USP8 SSNA1 RNF7 EIF5A GOLGA8Q NUTM1 NSRP1 AMY1A RPL13 SPACA5 NFU1 TIMM23 LYSMD2 GCA NPIPB7 CYTH2 CSTF3 ATAT1 C19orf18 SPATA31G1 TTC34 ARL6IP4 TMEM243 EIF1 FIBP AARSD1 RGSL1 AMY1B RPP30 MRPS33 RPS24 VPS28 PLCZ1

Column: mmc5.xlsx-Early_spermatids-Table_S4_Genes_uniquely_differentially_expressed_in_germ_or_somatic_cell_clusters_and_relative_gene_ontology_analysis
Genes (111): CUL9 FAM24A SPMIP2 EIF1AX LIPT2 ISG20L2 WBP2NL WDR1 SUDS3 NADK2 PIBF1 LRRIQ1 IQCF5 C1QTNF3 DNAJC10 PRR30 SUN3 PRKAR1A MMP20 SERF2 CCDC179 PRKAR2A NDUFA13 UQCRB FBXO36 REEP5 MAN1A1 UBE2U RIBC1 LYLDT1 FBXO3 RASSF8 PLAAT1 GID4 SPEM1 EPB41L3 CDRT15 FAM120B BAP1 OXCT2 TEX52 STX2 CXorf65 IQCF6 TP53I3 STK35 CCT2 ZFAND3 P3R3URF MPC1L C4orf36 GTF2IRD2B FAM221B PMS1 MTIF3 USP44 NALF1 SDHB CCDC169 SPPL2C PRSS55 MCTS1 MEX3C RSBN1L ABCC3 DGCR6 CCDC159 ARMC3 TP53TG5 SAXO5 ZNF563 MORN3 SLC25A44 CFAP95 TJP3 IZUMO3 NDUFA8 LRRC3B PPM1J NEDD1 EEF2KMT FAM76B USP7 CAGE1 LKAAEAR1 KIF2B PLPP6 BCL10 SPZ1 CKB SAMD4A CDHR2 RTKN2 GSKIP SSX2IP PDILT IQGAP2 ZNF75D IGBP1 DYM TXNDC9 MPST LPGAT1 TEX13A LRTM3 ERGIC3 ACKR5 DYNC2LI1 BBS5 CCT7 GGNBP2

Column: mmc5.xlsx-Late_spermatids-Table_S4_Genes_uniquely_differentially_expressed_in_germ_or_somatic_cell_clusters_and_relative_gene_ontology_analysis
Genes (311): CITED4 NPIPB2 ITFG2 SHARPIN RPRD1A CCDC80 TTC19 DNALI1 TRMT5 EML2 LPIN3 WDR55 AGAP4 MARCHF8 TMEM191B COX5A ATL3 DDRGK1 TFAM PGAP2 RABIF AQP7 TEX54 PHETA1 TBC1D21 GARIN6 OTUB2 LRRD1 NFIC GUCA1A CCDC82 EIF4G1 HGS IGDCC3 MFSD6 TUBA8 NCDN RETREG3 ZMIZ1 CFAP263 ACSS1 CLK4 IRF1 MRPS7 SNRPN HBZ CYP51A1 MIDN SPATA12 TM9SF2 ARL4D DNAJB7 NPIPB4 NUDT21 MYBPC3 RGMB GRB10 CWC15 GOLGA6L6 PHLDB1 RDH8 SPMIP3 SLC66A2 RNF138 ARL2BP EEF1G C3orf18 GFER WRN CTNNA2 SDHAF1 MAFG CUL4B IGSF9 PDZD8 PLAAT5 ARMC12 C22orf42 ACSL1 SMG7 SIVA1 TRIM17 SFXN3 SULT1A1 MFSD12 MAP1LC3A KIFC1 PEX5 BSDC1 RBM8A TSEN34 STAT6 PEX26 SGTA TRIM11 ZNF444 DDX5 TFG ZNF513 PEDS1 RAMP3 AKTIP AGPAT4 SRSF5 CYP17A1 TSPAN15 ARAP1 RPL22L1 HEMGN ADD1 SORBS3 MPP2 HMGN2 ESS2 DPF1 EAF1 GRID2 EQTN GSTT4 CAND2 WSB1 E2F4 NUP58 ZNF428 STARD9 FKBP7 QSOX1 SIRT1 TMEM259 MAPK3 CDIP1 MAT1A NOTCH4 ADAM17 ZNF706 BZW1 ATXN1L ZSWIM9 TTLL2 GPX1 TMEM160 SRP14 ZNF91 DES TNP2 CTDSPL2 GFRA2 PACS2 DNAJC9 HSPA1A FBRS KLK11 PCBP4 CLCNKA SPMIP10 RNFT2 PAIP2 PAOX SIRT2 PPP1CC NDUFB6 MCF2L2 SPATA7 C6orf120 PSME3IP1 STARD6 FAM76A CSTL1 PPP1CB MIB2 HAT1 GRK4 ABHD8 SLC35A5 CSNK1G2 MYH11 POLDIP3 PPP6R3 PPP1R18 HMGN1 RNASE11 BSCL2 GOSR2 VPS37B CEP350 DDX3X DDX3Y KRT15 PES1 ZNF331 TMEM89 SPMIP4 LPAR6 PLAC8L1 CD46 DRC4 TRMT2A PHC2 PSMD3 NGLY1 GSTP1 DNAAF6 DRC1 FOXP4 FIMP1 SMIM23 STARD3NL PTK7 PRRX1 GPC2 HSPB1 MKRN2 HYOU1 YWHAG GPR18 THAP5 RORA MDK MSTO1 FBXO39 LMBR1L SF1 LAPTM4A NLK LTAP1 DNAJB2 TAFA2 RPS6KB2 CTDP1 FAM217A PSAP MS4A5 PKD1 FAM81B SMIM12 GSN ARHGAP35 MEX3B GPI TUFM MCRIP2 OGDH SBDS MOB2 EIF4A1 TTC23L AFAP1 CIB2 KBTBD7 NOLC1 KHDC1L S100A8 ZNF385C CCDC57 FRMD3 HSD3B7 SLC38A7 VGLL3 CBY3 DHX57 MED21 NDUFAF7 CHMP1A NPIPB3 TRIR RNF148 ACP1 ZFP36L1 ANKMY1 AGPAT2 DDR1 KIF1C SRRM5 COL9A3 C10orf120 SESN1 UBE2D3 NRBP1 ANKEF1 CYB561A3 RPL39 TEKT5 DUSP1 FAM177A1 PDE1A VPS45 LMNTD2 OSER1 PPP2R2B MTCH2 NPIPB12 PPP2R1B ELP5 KXD1 EMC10 SCRT1 ISCA1 TMEM150A MYCBPAP RAB3IP DHDDS RFX1 C8orf74 TEX55 CCSER2 TUBA4A C1orf174 MTFR1 RPL23 ADGRG1 FAM241B

Column: mmc5.xlsx-PMCs-Table_S4_Genes_uniquely_differentially_expressed_in_germ_or_somatic_cell_clusters_and_relative_gene_ontology_analysis
Genes (199): HLA-E MT1X C1R TIMP2 CD9 HNRNPDL LTBP4 PLK5 WSB1 PSMA6 TENM2 TMED2 SLC40A1 SLC22A3 UBB LMO4 CCT7 LTBP1 PPP2R3C APOC1 LY6E C12orf60 HOOK1 NPC2 RPL7A EPDR1 NFKBIZ KLHL42 ADAMTS1 ZFP36L1 COL15A1 MAP2K2 CCDC82 ABCA8 XBP1 MYC SBSPON HNRNPA0 SLC29A1 MT1M GYG1 VCAN RSRP1 ARF5 MDK THBD FLNA FBXO39 SDC2 PLEKHH2 FBXO32 C1S RASD1 MRPS25 KLF2 HSPB6 TPP2 RPL13 PTCH1 COL6A1 CRISPLD2 LUM FOXS1 CCN1 DDX17 CAST PCSK7 IPO5 ISLR KLHDC8A FBLN2 KLHL7 TTC23L GHITM CCND1 PACRG NFKBIA TMEM247 KAT2A ICA1 LUC7L3 SYNE2 ATP1A1 GNAS MXRA8 PDGFRB NHLRC3 TCIM INO80C PGF A2M CYLC2 STAR MFAP2 SFRP4 RPS10 CCN2 NTMT1 NAA20 SETD9 SLC38A2 FEM1B UBA52 MAT2A EMILIN1 TJP3 TFAM SOX4 TEX29 TSPYL2 FN1 TIMP3 CRABP2 TNFAIP6 RPL17-C18orf32 SUN3 EMC3 SAXO1 IGFBP5 C12orf42 PRM3 PLPP3 CCNL1 YIPF6 FGL2 PIGN MRPL47 SH3BGRL3 TMBIM6 MT-ND2 TULP2 DENND2B TMED10 LAMC3 COL1A1 COL3A1 MRPL34 LAMB2 TEX54 CHPF HSPB1 AEBP1 KRT13 CHGA KLHDC3 NDUFA8 SRSF2 NT5C GSTM3 GADD45A TEX55 RNASE1 SFRP1 DUT CYP11A1 OLAH DDI1 ZFAND5 LCNL1 BGN ECHDC2 TNNC1 F3 ENAH COL6A3 RAMP1 COL1A2 GNG2 ATP6V1F SYTL2 KCNMB1 PCOLCE PTN AXL PENK MFAP4 MT-ND4 TEKT1 KLF6 SLF2 CHD9 CKB PTCH2 RPL28 MT1E TMSB10 NCOR2 POLR1D SELENOP C11orf97 CHST12 ATP6V0B BCAP31 PRNP SNED1 POMP RAB3B SPON2 CDH11

Column: mmc5.xlsx-Fibrotic_peritubular_myoid_cell-Table_S4_Genes_uniquely_differentially_expressed_in_germ_or_somatic_cell_clusters_and_relative_gene_ontology_analysis
Genes (23): RPS28 IGFBP3 C7 GSTM5 SERF2 TPPP3 NQO1 AIF1L CLEC3B CCN5 THY1 GABARAP NTRK2 UPK3BL1 CPE NOP53 CPM MFAP5 PLAC9 SMIM14 CRIP1 HINT1 RPS27L

Column: mmc5.xlsx-Sertoli_cells-Table_S4_Genes_uniquely_differentially_expressed_in_germ_or_somatic_cell_clusters_and_relative_gene_ontology_analysis
Genes (547): TUBA3E THOC3 TOP2A CNTD1 PEBP1 TPM2 VCX2 TEX48 PRH1 THUMPD3 H3-3B SDCBP NUDT1 CETN3 ACTL6A RPL14 TIMP1 DPEP1 DHFR TMSB4X MBD1 KIZ PHTF1 LRRC71 DALRD3 OXLD1 UBN1 REC114 PKM URI1 CIAPIN1 ACE POLR2A DPEP3 SYCP2 LZIC TRAPPC12 UTP18 MYL6 HPRT1 BEX5 CSRP1 SAYSD1 NDFIP1 PNRC1 RBM46 LRR1 RPL18A MYL9 SIVA1 SLC25A33 UPF3A ZNF821 SRPK1 SVBP RPL10A TAX1BP3 CEP43 C16orf90 C9orf43 HINT3 LRRFIP2 NT5C3B PSME2 NEURL1 SH3BGRL TEKT5 BEX4 PINK1 ABHD2 UBC HOATZ ALG8 PPP1R2 UBE2S SLC25A31 SLC39A3 GRK4 SBNO1 EEF1D HVCN1 SET SLC25A46 ERG28 CNTRL SAP30 GOT1L1 IFI6 STPG3 VDAC1 EEF1A1 GMNN RNF113B MLXIPL NBDY PRSS21 SRP14 MLLT10 EI24 PSMC5 TKTL1 PAGE2B CIB4 NUDT21 DYRK3 POLR2J3 LPGAT1 SCGB3A1 RPL37 STX8 PRPS2 HBB ANXA2 RASSF8 DDIT3 PTDSS2 TKTL2 LRRCC1 TUSC1 PRR30 SMARCA4 CXCL2 PCM1 TPR PCNA TPI1 PSME1 CENPS HDGFL3 NARF ECH1 MRGBP ABRACL ADAM18 RPS3A ZNF846 TCEAL8 GPANK1 SAT1 CAPRIN1 TCP1 RACK1 SRPK2 KLF5 BAG1 SLC39A13 RIBC2 SPDYA TOMM7 ZBTB32 TUBB CCDC34 CHKA NUF2 FAM204A S100A16 IFITM3 SLC25A4 LYLDT1 AGBL5 DGCR6L FAM216A SLC25A6 RPL13A LYL1 PKMYT1 DNMT1 CCDC74B GAGE13 PON2 SKP1 VCX CCDC74A SNAPC5 ESS2 SRSF12 OSR2 CRELD2 CFAP45 TXNIP RPL22 PPP1CC SUPT20H RSPH9 EFHC1 IGLL1 RBBP7 CLEC18B PTOV1 HSF2BP EFCAB11 PHYHIPL RHOC ARF4 BSCL2 ZC2HC1C CALD1 C11orf96 PPFIA1 ANAPC11 CRYAB BEX1 C16orf86 LRRC46 TEX101 CLIC1 DNAJC18 RPL39 DNAJC2 MRPS6 PRKAR2A GSTA4 SSNA1 ARPC5L LRRC73 HABP4 FTH1 PDXDC1 CUL3 DSN1 VTN JAM2 CLEC18C HDGFL1 NDUFA11 DZIP3 HLA-DPB1 PPIB PLEKHO1 HMGN5 DYNC2I2 BBX ARHGAP29 MRPL41 ATP23 EPS8 WDR54 HSP90AA1 HIRIP3 SMC3 YEATS4 CENPW PRSS50 TMBIM4 TRAPPC1 MAGED2 TCEAL4 DESI2 MTCH1 CDKN2D NICOL1 TUBA1A HLA-DPA1 GAGE12F MRPL36 HMGN3 GPS2 ADI1 FHL2 PPP2R1B RANGRF SNCG GALNS COPRS GSTA2 ZDHHC19 PIERCE2 SPATA31F3 ZNF688 RRP7A GLIPR1L1 KIF5B IFT122 MRPL42 TYMS TESC ANKRD31 NECTIN2 ATP6V0C NAE1 EID1 FKBP6 ATP1B3 PIAS2 SETD3 TP53I13 IFT88 CCT4 HSPA2 PSIP1 PON1 ADAD2 SYCP3 UQCC2 SOD3 SERPINA5 SMC4 UQCR11 AK9 LSM6 USP2 SPMIP2 DEPP1 PFN2 NDUFS7 PDE6D TMEM14B CEP350 HMGN1 RCN2 IER3 TMEM14C LSM4 SPARCL1 PAGE1 ATP5F1C SYCP1 ADGB ZWILCH INTS6 TESMIN EXOSC9 PRND NAA38 CMAS CEP70 DZIP1 HMGA1 PLK1 SMC1B LGALS1 BOLL CTSF AKAP12 TM2D1 GLRX5 NDUFB11 LDHB CCDC62 YWHAB MYL12B GLRX3 MIF RPS4X CIRBP JAK1 BTG1 SRM CLDN11 CFAP141 CXCL16 GAGE12J WDR53 TENT5C TERB2 PDCD7 TCEAL2 SPINT2 FEZ1 CCNH MNDA PSENEN GUK1 AARD USP1 BEX2 LACTB2 NSG1 SRSF7 TMX4 CHST13 RSPH1 PKIG MOK RGS22 CDV3 HSPH1 UBR7 MDH1B SH3GL3 H2AZ2 AKAP1 FAM236A ID4 DUSP18 AURKC SF1 NUDT11 PDCD5 B9D1 BRD7 SQLE XAGE1B RPS4Y1 OIP5 SCP2 CCDC85B NECTIN3 TPM3 FAM8A1 UQCRQ XYLT2 CHCHD6 REEP3 TPGS2 GAGE1 MORF4L1 CD151 MAPT CIMAP1D HACD3 SERPINF1 MND1 RPL6 RPS8 HENMT1 CCDC90B VCY EIF5A2 MORF4L2 RPUSD3 CHLSN FKBP4 G6PD CD320 RMND5B COX8A CST9L CTSC CKLF MEIOB C5orf58 TSGA10 ALDH1A1 LRRIQ3 C1orf122 PRDX6 H4C3 SGO2 LGALS3 H1-2 GGPS1 C6orf52 TCEAL9 MEIG1 PABPC3 GINS2 SEPTIN12 PAGE2 SAC3D1 MARCHF8 CBX1 DYNLT2B PSMA8 LY6K LZTFL1 EIF3G SLC6A16 ZMYND12 SPMIP4 ALDH9A1 ZCWPW1 MEIOC RPL18 SMIM10 MYCBPAP DPP7 HNRNPA1 CCDC112 BST2 GTF2H2 UBE2T FAM174C SPMAP2 ATPAF1 C5orf47 CHCHD10 RPL26 PPIL6 HSPA1B VCX3B KNSTRN NINJ1 RBL2 TIMM50 TSSK3 INPP1 CCDC88A MYL6B TUBA1B KDM5B ATP6V1E2 CKS2 ELAVL2 CHIC2 DNAJC1 XAGE1A ENDOG MGST3 EGR4 CEP63 MCRIP1 SDF2L1 HES4 CCK NOSIP NEK2 AKR1B1 PAGE5 BEX3 NGLY1 PABPC1 KIF2C PGAM1 TRPT1 TCEAL5 ANKLE2 REG3G HORMAD1 SYNGR4 CENPV RNFT1 BMERB1 CBX3 GAGE2A RPL3 DNAJB1 MAPK10 SYCE2 ULK4 PPP1R35 SECISBP2 CCER1 DMRTB1 DRC10 C15orf61 DEFB123 DDX20 ODAD4 TMEM38B RPL10 FAM228A CFAP298 CENPH KDM1A PRDX1 RBMXL2

Column: mmc5.xlsx-Leydig_cells-Table_S4_Genes_uniquely_differentially_expressed_in_germ_or_somatic_cell_clusters_and_relative_gene_ontology_analysis
Genes (5): SURF1 SEC63 GOLPH3 SOAT1 RPS18
